Source: Rummagene, which extracts columns of genes from supplementary tables. Genes are given as human symbols even where the study used another organism, and not in the table's order.

Genes (11): CLU, ECM1, HSPA8, IL11, MATN3, MFGE8, MXRA5, PDGFC, SERPINE1, ST13, TNFAIP6
Column: 12891_2020_Article_3329.nxml--Gene_Name
Caption: to further validate the protein alterations, and the main results are provided in Table **1**  Protein Quantification by PRM (Geriatric/Fetal)IL11HSPA8MATN3CLUMFGE8TNFAIP6MXRA5ECM1SERPINE1PDGFCST13

Paper: PMC7265631
